Paper: PMC9588475
Gene lists read by software from the paper's tables and supplementary files (Rummagene). Names were converted to human gene symbols, whatever the organism studied; row order is not kept.

Column: 12185_2022_Article_3414.nxml--Gene
Caption: more mutated genes and the rate of HI-E by univariate analysis in FAS (Table **3**)  Association between gene mutation and response to DA at week 16: univariate analysisSF3B1TET2SRSF2ASXL1DNMT3A
Genes (5): ASXL1, DNMT3A, SF3B1, SRSF2, TET2
